Paper: PMC12691813
Gene lists read by software from the paper's tables and supplementary files (Rummagene). Names were converted to human gene symbols, whatever the organism studied; row order is not kept.

Column: ijms-26-11460.nxml-Table_2-Symbol
Genes (8): DCT MITF SOX10 TYR TYRP1 MLANA MC1R KIT
